Paper: PMC5528550
Source: Rummagene, which extracts columns of genes from supplementary tables. Genes are given as human symbols even where the study used another organism, and not in the table's order.

Column: MOL2-8-431-s002.xlsx-SupTable_3-Gene_name
Caption: Supplementary data  Click here for additional data file
Genes (55): NRXN1, CTCFL, SLC22A10, SRRM2, CPD, NASP, EYS, MUC16, BNC2, LRP1B, DHX29, MXRA5, PRG3, HDLBP, RUNX1, MOV10L1, HECW1, PLCH2, CHD6, FLG2, KALRN, ARK2C, ADGRD1, TLR4, KMT2A, LOXL4, RIMS1, LAMA3, KDM6B, TLN2, TULP4, NPC1L1, DNAH3, OBSL1, TTN, RFX4, HSPG2, MUC5B, HEG1, SI, MDN1, TSPOAP1, EGFR, PCSK9, TP53, SIPA1L2, CHD2, ADGRA2, HMCN1, CUBN, OBSCN, MYB, DCHS2, NCOR1, TNK2
